Source: Rummagene, which extracts columns of genes from supplementary tables. Genes are given as human symbols even where the study used another organism, and not in the table's order.

Genes (1021): ADGRA3, KCNG3, WASL, SNX24, FUT8, ASH2L, ACTC1, CRHBP, ILRUN, PSMC5, TMEM108, ENAH, RPL18A, SEC61G, DLL3, TRPC5, REX1BD, NRCAM, YWHAB, ALKBH7, SNRPB, RANBP1, DHTKD1, HERC5, HELLS, USP32, CENPV, GCSH, ERI1, LUC7L3, CAPN13, SLC16A10, EEF1A1, MAP4, MRPL51, DNAJC9, EEIG2, RPS12, ESRP1, NUP107, PIGP, SMC3, AKAP1, SNX2, KAT7, MRPL14, ABCE1, ATG3, FBXO28, TMEM170A, PABIR3, PNPT1, SLC25A5, DYNLL1, TMEM160, KRTCAP3, FOXN3, ARHGAP42, YBX1, TUBB2B, ZNF273, KLRG2, CALM2, LAMP1, PRKCI, OPHN1, POP7, SUDS3, PIWIL2, HEATR5B, SESTD1, LUZP2, SLITRK2, RAB3B, ANKRD26, MYO9A, RTL4, PMAIP1, CGGBP1, TSPAN6, PEMT, FBL, ALPL, AP2M1, GRID2, ZNF718, ZNF208, RRP9, DCTN1, CBFA2T2, IRX1, TUFT1, POU5F1, DMD, RPL10A, RSL1D1, RPS18, SNRPC, OSBPL3, ST6GAL1, HSP90AA1, SYNE2, NDUFV1, AGPAT4, PRKAB2, NUDT15, PLEKHB2, MRPS23, NDUFB9, CDH4, PBX1, DNAJC15, ATP8A1, SLC25A21, DCAF13, HNRNPF, SLC25A29, ERBIN, PARN, NDUFB10, TOMM22, TUSC3, KCNK13, TUBGCP2, TRIM28, FGFR3, ST8SIA6, NDUFS3, CHURC1-FNTB, RESF1, COL23A1, SAMHD1, PDCD2, CRPPA, CCDC138, BTF3L4, HINT1, SOX15, DGAT2L6, ANGPTL4, SLC35A5, G2E3, RTRAF, UQCC2, ARHGAP12, MRPL36, SEC63, CTSV, MRPL22, CCT6A, MINDY2, FGD4, SOX17, DNAH14, TPM1, EEF1B2, GLIPR2, CECR2, ABR, PROM1, USP28, SH3GL3, WDR55, PCP4L1, ZDHHC9, BTF3, ANKDD1B, FNDC4, DCTN5, ART5, RMND1, C1QBP, APLP2, SNRPG, FAM117B, H3-3A, UGP2, SNRPD2, RIMKLB, PPM1H, HUWE1, FAF1, ADCY1, DERA, LAGE3, CYCS, PCSK1N, PLBD1, NECAB1, AHCY, GLIS3, DNAJA2, NUDC, NOP56, RUBCN, POLR2F, PAIP1, CACNA2D3, ZNF217, ATP8A2, FEZ2, UST, PLEKHA5, FHIP1A, PARP1, MYO5A, TPR, MSH2, ADAM23, TFB1M, ERC1, RHOC, NPM3, NRK, SUCLA2, BSG, BFAR, PTPRS, TCP1, TIMM17B, RPS4X, LRP4, RPS7, NME1, NBPF12, MYO10, RAB3IP, RPL7A, SAP18, LRRTM4, MCUR1, TMEM14C, SURF2, TCERG1L, VWA1, RPRM, SLC25A6, HSD17B10, PLGRKT, CDC14B, HMGB3, CKAP5, NIFK, VSIG10, AIMP2, RTN4RL1, SMARCC1, CIMAP3, NCBP2, MRPS31, RNASET2, GSTA4, RPS25, GALNT6, EFEMP1, SMARCA4, DCPH1, EXOSC5, LNX1, SALL4, PCOLCE2, PSMB1, ASRGL1, NUTF2, RCC2, HIC2, HOMER2, RFWD3, YTHDC1, EIF4E2, RPL18, PLPP1, PTCH2, CCT7, ILF2, RORA, CHD1L, NASP, NTNG1, PDHB, SAMD11, PRDX1, OCIAD1, MSX2, GKAP1, CFDP1, CENPA, NCAPD3, CA2, NETO2, MACROH2A2, CCT5, NPM1, DPH6, PSMD4, KCNK12, TSTD1, RFC1, RPL19, SRSF10, NT5C3B, LMO4, SRM, MDH1, RPL23A, CNIH4, IFT74, HDAC2, NDUFB5, PUS7, KIAA1958, APBB2, NRBP1, TMEM150C, CISD1, CDC42EP4, MRPL40, PTRHD1, RPS8, ZRANB3, HIGD2A, DOCK4, DAPK1, CFAP20DC, NLN, CACNA1B, RPL23, SNRPF, ARPC1A, FRMD6, UBXN1, PIM2, CPVL, FAM168A, RNF214, CRLF1, SGCG, TYW1B, TAF1B, FBLN5, SOCS4, ORAI1, SNF8, ARPP19, LANCL2, RAF1, PGP, GPHA2, PSMB4, RNPEP, MKRN1, PRKDC, MCTS1, NCOA2, TRAPPC4, RPL5, NACA, SMAGP, NFE2L3, GOLPH3L, SKIL, FNBP1L, AP3B2, CEBPZ, CNTLN, MRPL18, ZFP42, PSMD8, ATG5, RPL15, SDAD1, GPD2, EIF3D, EIF3K, CHEK2, RPL34, PHC1, DHRSX, TNK2, KSR2, RPS27A, IK, SNRPD1, LARP1B, PRKAR2B, CABYR, SLC3A2, LAMA4, ADD2, ACVR1B, CEP192, TNRC6C, RAB25, ATP11C, HIVEP1, CENPP, ERP29, ZNF578, GLMN, NDUFA11, PSMB7, EMC6, CBX3, POLR2I, DLGAP5, ZNF626, BNIP3, RPS16, SRGAP1, CSMD3, AK4, NUDT11, FBXO36, AKAP12, GTF2A2, RAB15, DND1, PPA1, UBE2I, PPM1N, UTP18, RPP30, PXDNL, EIF3H, DYNLT2B, TUFM, PDCD5, TIMM50, CEP135, RPS24, PCYOX1, G3BP1, MAST2, GPX2, OPCML, STOM, SCP2, GON4L, SET, TNFRSF19, TENM1, NVL, RPL29, CFAP95, MTOR, PDCL, PHKA1, ATP5F1A, TAF15, MARK1, BANF1, MYO1D, ZNF638, PRDM1, NOPCHAP1, CTNNA3, CA13, KLF4, TXNDC15, TUBA1C, CCT8, ACTG2, NTRK3, TLN2, MRPL20, TBC1D5, WDHD1, TRAPPC2L, AKIRIN1, VENTX, CD38, DLG3, EXOSC8, PSIP1, CDH3, GMPR, MRPL15, DPPA4, MPHOSPH8, DOCK11, PCMTD2, HACD3, USP54, VSTM2B, CCDC12, PFDN2, NUCLEOLIN, SLC43A1, FBXO45, TRPC6, PKD1L1, RSL24D1, FHIT, NSMAF, RPL35A, TBC1D23, NRDC, SLC7A8, FAM20A, SNRPE, CCT2, NCBP2AS2, JPT1, MRS2, HSPE1, ACVR1, MRPL3, DUSP14, PLPP4, PTPN2, PIN4, ANXA3, PDSS2, STMN1, SYT14, IL6R, SRSF7, SLC16A9, NUDT5, TFAP2C, TBCB, RBM3, TULP3, FMN2, PTPRT, ZNF875, MCMBP, TMEM123, CHODL, NALF1, SMARCA5, DSTN, CNR1, FAM162B, CHEK1, METTL16, COX7A2L, HMGA1, LBH, ZNF766, ROR2, EPB41L2, OAT, TENM3, FNDC5, TRAPPC9, CNPY2, DST, SLC25A16, MLEC, CUX2, SPINT2, ANAPC15, AHCYL2, PTGR1, ATRNL1, R3HDM1, MAGI1, ZSWIM5, CACNA2D2, RPS3A, TMEM14A, UPF3A, IGF1, ELP4, UTF1, RRAS2, SH3BP4, PPAT, PLAAT3, GALNT13, KDM3B, NSD1, MRPL41, RPS23, BAX, BMPR1A, SPTSSA, ETFB, SPINK2, KIF3A, PHLDA3, TRMT6, GNAL, RPS2, KPNA2, AMBRA1, LRRC49, TBC1D14, AP1M2, C8orf76, PRDM14, LYPLA1, ANK2, ZSWIM7, EEF1E1, SNW1, MEIOB, POLD2, CENPH, TRIM2, ECI1, A4GALT, BNC2, CPEB1, PTCHD1, ZNF675, RPS14, SYNDIG1, CBX1, POLR1D, PHTF2, EEF2, RBPMS2, HAT1, TOMM7, CHN1, TPD52, PUF60, EIF3L, PRDX6, ID1, PA2G4, WNK2, KLHL18, TRMT10C, NIT2, NAE1, ALDH7A1, RPL37A, PTAR1, LARP6, EBNA1BP2, SLC4A8, GDI2, MPHOSPH10, ITM2C, KNTC1, CEBPZOS, NLRP7, TEAD4, FRAT2, ATP5MC1, DPY30, NPAS3, NDUFAB1, TIMM13, CFAP68, AURKAIP1, GSTA2, FLNB, SMARCAD1, TMEM132D, MICU2, LSR, PHB1, TMEM106B, EIF3F, SOD1, RPL14, FER, RBFOX1, RPL12, MRPL11, EIF2B3, DHX33, WDR33, LSM7, MRPL27, SEMA6A, MORC4, PPP2R5E, ORC6, MMS19, ZNF682, RPL32, SKA2, ABCD4, PEBP1, NHS, LSM5, PSORS1C2, RNF130, RBPMS, LARP4, BICD1, MZT2A, TCEA1, ETV4, DDOST, METTL5, RPL4, EPB41L5, ZNF138, UQCRC1, SYN2, TFCP2L1, MED12L, PSMG1, WDR62, POLR2J, ADH5, SNAPC3, CHI3L2, MEI4, UBE2S, TET1, DCUN1D5, CBLB, UACA, NEFH, ASCC3, KNOP1, PTPN5, PQBP1, RPLP0, SPATS2, CPXM2, CDK2AP1, UBAP2, PLEKHA1, ADAMTSL3, PLCE1, NOP53, NDUFS6, HS3ST4, PSMD1, APOE, MTCL1, MMP2, RNF38, STOX2, LAPTM4B, GALNT17, XRCC5, COX6A1, STOML2, L1TD1, KIF9, SCN8A, TSN, CSE1L, NDUFA8, PTPN12, MRPL42, SLC60A2, TCL1A, PRDX4, GSTO2, INPP5F, HNRNPA1, RNF212, GABRA3, ITGA6, GNA14, LDHB, XRN1, AKAP7, TAF4B, MED4, SENP2, RPL26, GXYLT2, TENT5B, RPS15A, DOCK1, CENPF, PSMB6, CLDN6, FKBP4, OLFML3, GCNT1, MARCKSL1, NKAIN2, IFT172, CKS1B, RASD1, TRIML2, RPS5, MARCHF8, DCXR, TGS1, ZFYVE9, CDH2, PABPC1, PTPRF, TUBG1, KAZN, RNF125, CCT4, NOL7, CD81, SSBP1, PCSK5, ZNF90, CASTOR2, EXOC4, KANK4, TSPAN9, NKAIN4, GSTP1, NDUFS5, SLC66A3, TXNDC9, SLIRP, CTSL, MIS18A, ST6GALNAC3, NUDT1, BARD1, DDHD1, RPS19, CAMKMT, RPS13, DRC11, PTPN9, TMTC1, RPA3, OIP5, RAB3GAP1, CAAP1, RPL37, RPL13, PLSCR4, EPB41L4A, DGLUCY, ZNHIT3, GLYATL2, RPL11, LIN28A, CXADR, CDC42BPA, UBR1, TMEM147, ARFGEF1, PATJ, CARHSP1, RPL3, RPS3, RPA1, HABP4, EHHADH, CDCA7, HNRNPDL, LDLRAD3, INSYN2B, TMEM258, CMSS1, ADRM1, SOX4, SCGB3A2, SIGIRR, MFHAS1, DPP10, UPP1, RPSA2, ZNF428, KANK1, EPHA6, SUPT16H, H2AC25, CERT1, HUS1, LAPTM4A, TCL1B, QSER1, RPL7, CLEC4D, SUGCT, MMP15, RPL22, PTPRG, USP9Y, PRSS12, CENPS, FAM169A, RPL6, TUBB, SF3B6, AGL, MYBL2, HYCC1, ATP5PO, ACOXL, RPS6, PDPN, EDA, ZNF486, ANAPC4, NBAS, PRRC2B, GLDC, NDUFAF7, CTNNA2, CCNDBP1, RPAIN, ATIC, RPRD1A, RPL8, FGF13, AASDH, TSPAN18, LYRM4, DDX6, PAICS, TPM2, PYGB, RPL30, INTS9, APEX1, KIT, KIF1C, CYP2S1, RAN, KIF21A, RPL39L, LAMA1, HSPD1, SPATA6, ZNF483, LSM3, GTF2I, UBE2Q2, ELOVL6, RPS6KA5, POLR1F, LRRC59, HSPA4, EIF1AX, NANOG, BUD23, RPUSD3, FAM222B, ZBTB35, IWS1, MACROD2, DTWD2, M1AP, LACTB, RPL24, RPL27, FRAS1, ZYG11A, C1QTNF4, VWA8, IQCH, TRANK1, CD9, CCT3, UBE2T, RPS10, MTA3, SPECC1, RPSA, HDAC9, ZNF600, INA, YPEL2, PALB2, ZHX2, TMEM51, RACK1, GARS1, BEND4, TENM4, ZNF593, DESI2, LARP7, PPM1G, ATP13A2, SMAD9, PTK2, IFI16, NHP2, TIAM1, CCDC171, OCLN, EPCAM, ACADM, RBM8A, MYCN, GCAT, PCMT1, LPCAT1, APRT, TTC28, PAIP2B, DTNB, PPP1R3B, UQCRH, RUVBL1, ZNF66, RFC4, TUBB4A, SFRP2, AGBL4, NPC2, GLUD1, TRIM71, RPS17, ETV5, NANOS3, RIF1, EIF3G, SHROOM4, GEMIN6, NOP58, ANAPC7, LRRC23, REST, NUBPL, ATG10, C19orf53, KDM7A, NDUFAF4, GSTA3, MTFR1, APOC1, ATP7B, MRPL17, ZNF730
Column: 41592_2024_2172_MOESM3_ESM.xlsx-PS-genes

Paper: PMC11093744 (part 7 of 7)
